Source: Rummagene, which extracts columns of genes from supplementary tables. Genes are given as human symbols even where the study used another organism, and not in the table's order.

Genes (533): ARAF, CDK12, MST1R, RIPK2, PIM3, PRKCE, ATR, MAP3K21, SPEG, SNRK, CAMK2D, HIPK2, TAOK2, STK3, ULK1, IKBKB, MAPK9, MAP3K9, CDK11B, MOK, EPHB2, AKT3, PRKG2, LIMK2, DSTYK, PAK3, NEK10, MAST4, MYO3B, MAP2K5, ERBB4, GRK4, PRKAA2, NME5, SBK1, STK39, PSKH2, COQ8A, RPS6KA1, MAPK12, DYRK3, EEF2K, RPS6KA5, CDKL5, EPHB4, LATS1, ROS1, PRKX, PRKCZ, PLK2, BMPR1A, NEK9, PRKAA1, BRD3, CDK16, NME6, TTN, TAF1L, NME2, PRKACB, MUSK, ACVR1, TAOK1, UHMK1, PRKCD, PNCK, PTK2B, MINK1, CDK4, GASK1B, STRADA, GRK5, MAPKAPK5, PRKDC, IRAK3, FYN, PEAK1, TRIO, MAPK6, MOS, TGFBR2, TP53RK, MAP4K1, STK38L, CLK4, MAPK3, TNK2, MAPK11, STK35, LATS2, CSK, MELK, PIM1, BMP2K, AURKA, MATK, FRK, SCYL3, MAP3K13, ADCK1, MAP3K4, SGK1, MAP3K3, PLK4, STK38, CDC42BPB, STK24, VRK3, TSSK3, BAZ1B, MAP2K7, SRPK1, CILK1, ULK4, HIPK4, LTK, TRIM28, FLT4, CAMKK2, SBK2, CDK20, MAP4K5, SCYL2, TBK1, PBK, PAK1, BUB1, TNIK, NEK7, TYK2, DYRK4, MASTL, NUAK1, CHUK, WNK4, GUCY2C, CDK3, PRKG1, FES, MAPK14, HIPK3, CDK5, HUNK, GSK3B, PHKG2, PSKH1, PAK5, PXK, ERBB2, FAM20B, HIPK1, GUCY2F, STKLD1, BCKDK, SGK3, TXK, NTRK2, CDK18, PRKACG, MAP4K2, STK32C, IRAK1, RIOK1, NUAK2, EPHA1, DYRK2, ACVR1B, LMTK3, AXL, TSSK2, PRKD3, CAMK2G, GRK3, MAPKAPK3, DCLK3, CDK1, ALK, NRBP1, MAP3K12, PTK6, NEK3, RPS6KA2, VRK2, INSRR, EPHA6, TLK2, MAST3, LCK, POMK, KSR2, AURKC, TSSK4, YES1, ABL1, PRKCQ, CSNK1G2, OXSR1, PDK2, ALPK1, FGR, MYLK2, GRK1, EPHA2, RPS6KA4, CASK, TIE1, BMPR2, ANKK1, MAST2, PTK7, RPS6KC1, CHEK1, SLK, ITK, SBK3, MAP2K6, TEC, CIT, STK40, INSR, STK32A, TLK1, BRD2, PKMYT1, BLK, CSNK2A1, CDK8, MAP2K3, MET, PIM2, WNK1, NEK2, STK17B, PRKCG, NEK5, EPHB1, NRBP2, ALPK2, SRMS, NTRK3, TESK2, FASTK, MARK2, ROCK1, RPS6KB1, CAMK1G, CSNK1A1L, BTK, NEK4, STK26, ACVR2B, STK17A, TGFBR1, MAP3K2, MYLK3, OBSCN, CDK17, BRSK2, MAP4K3, ABR, CDK14, PDIK1L, CDK7, ERBB3, MARK3, DCLK2, EIF2AK2, RPS6KA6, RPS6KA3, SRC, CLK1, PASK, CLK3, TRIB3, TNK1, FGFR4, CAMKK1, BAZ1A, DCLK1, DAPK3, PDK1, PDGFRB, ACVR2A, ROCK2, STK16, EPHB3, PLK3, PDGFRA, TRPM7, DAPK2, FLT1, RIPK1, MTOR, SYK, NME1, NPR2, EPHA3, LMTK1, CDC42BPA, STK32B, PLK1, SRPK3, MAPK4, EIF2AK3, PIK3R4, TRIM66, MAP3K6, VRK1, TRIM33, PDPK1, PDK4, ULK2, TSSK6, PTK2, CDK15, FAM20C, RPS6KB2, MKNK1, CDKL4, DDR1, ADCK5, FGFR3, EPHB6, EPHA10, FJX1, CDK19, TNNI3K, KDR, FER, IRAK2, ALPK3, SIK3, MAPKAPK2, CAMK1D, MAP3K8, MYLK4, PRKD2, PHKG1, RIOK2, PAK2, ACVRL1, COQ8B, PRKCA, BRAF, PKN3, ATM, NEK8, RYK, WNK3, NME7, TRPM6, WEE1, CDKL2, ULK3, MAP3K7, BUB1B, SCYL1, LYN, NEK11, FAM20A, AKT1, EPHA5, GASK1A, BRD4, MAPK7, TRRAP, GSK3A, RET, MARK4, EPHA7, PKN1, PRKCI, MYLK, KIT, JAK1, PKN2, NEK6, MAST1, MAPK15, CAMK2A, MAPK8, CSNK1G3, FGFR2, CDKL3, CSNK1A1, STYK1, SIK1, RIPK3, GTF2F1, CDKL1, GRK7, KSR1, DDR2, RAF1, CSNK1E, MERTK, GRK2, RIPK4, CHEK2, NLK, STK10, CAMK2B, TYRO3, CSNK1D, AURKB, MAPK1, CSNK2A2, WHR1, CSF1R, ABL2, LIMK1, HASPIN, MLKL, TEX14, NME8, MAP3K15, SMG1, MAP2K1, FGFR1, BCR, BRSK1, CDK2, STK4, NEK1, ZAP70, STK25, DYRK1A, CDK9, STRADB, TAF1, WEE2, TBCK, TRIB2, LMTK2, SIK2, NME3, MAK, TEK, CDK10, LRRK1, RNASEL, MAP3K19, MAP3K20, PDK3, TRIM24, MAPK13, BLVRA, BRDT, EPHA8, HCK, AAK1, TAOK3, KALRN, DMPK, GAK, PINK1, LRRK2, CLK2, PAN3, CDK11A, PRKCB, IRAK4, CDC42BPG, SRPK2, MAP3K5, AKT2, CDK13, STK11, IGF1R, PRKD1, CAMK4, TRIB1, MAP4K4, DYRK1B, PAK6, CAMKV, MARK1, DAPK1, GUCY2D, NTRK1, EIF2AK1, FLT3, NIM1K, JAK3, JAK2, MAP3K10, ADCK2, EPHA4, EIF2AK4, STK36, MAP2K2, TSSK1B, PRKCH, WNK2, ROR2, TESK1, PKDCC, TTBK2, GRK6, ACVR1C, NRK, TTBK1, NPR1, MAP3K1, SGK2, PRKACA, STK33, CSNK1G1, MAPK10, ROR1, MKNK2, ILK, NME4, NME9, EGFR, MYO3A, RIOK3, STK31, AMHR2, PRP4K, PAK4, MAP2K4, CDC7, CERT1, BMPR1B, ERN2, ERN1, CDK6, MAP3K11, BMX, CAMK1, TTK, RPS6KL1
Column: pcbi.1010065.s018.xlsx-DEXSeqResults-geneName
Caption: genes to have significant differential usage (padj<0.05), compared to 60 genes with our method (**S7 Table**)  DEXSeq Results.(XLSX)  Click here for additional data file

Genes (468): SRPK2, ACVR1, BMPR2, PRKACA, WNK3, RPS6KA1, WEE1, SRPK3, ADCK2, CDKL2, PAN3, CAMK1G, ABL2, DDR2, MARK4, MUSK, MELK, CAMKK1, CAMKK2, NTRK2, STRADB, BAZ1B, MAP3K4, WHR1, DDR1, MAPK14, SRC, MAP3K20, NME6, SCYL3, BMP2K, EPHB2, MAP4K4, STK17B, ERBB2, PRKCB, CDKL3, NUAK1, MAP2K2, CDC7, MAP4K2, EPHA8, BMPR1A, ABR, CAMK4, FGFR3, STK4, STRADA, MAST1, PAK3, DYRK2, TRIB2, GSK3B, PDGFRA, LATS1, PAK6, TLK1, AMHR2, DAPK3, MYO3A, ACVR2A, NME1, CDK3, MAP2K6, MAP2K1, CDKL1, MARK1, BCR, STK38L, NME9, MAP3K3, PTK2B, KSR1, HIPK3, TYRO3, INSR, DSTYK, RIPK1, AXL, STK31, ROCK2, NME7, STK11, TRIO, BAZ1A, MAP3K6, SYK, FLT1, NPR2, SBK3, STK26, ACVRL1, EPHA10, IGF1R, CSNK1G2, BLK, SGK1, CAMK1, TTBK1, PRKACB, BTK, RPS6KC1, GASK1A, PIM2, PRKD1, BLVRA, NEK6, NTRK3, BCKDK, AKT3, EIF2AK4, CHEK1, ABL1, AURKC, CDK17, NEK4, MAP2K5, LIMK2, STK16, EPHA3, JAK2, FASTK, CDK10, RPS6KL1, PRKCG, BMPR1B, CDC42BPA, FGR, LRRK1, NEK11, GASK1B, CDK15, TLK2, STK24, FAM20B, NEK10, CSNK1G1, TRIB1, CILK1, LIMK1, CDK13, TAOK2, ALK, TRIM66, NRK, CSF1R, NEK2, MYLK, KALRN, CDC42BPB, BRD4, RPS6KB1, TNIK, TNK2, MINK1, UHMK1, AURKB, RPS6KA3, WNK4, GRK6, TP53RK, TTK, MAK, WEE2, CIT, GRK2, HCK, DCLK2, MARK3, ACVR1C, TTN, TYK2, MATK, CDK11A, ROS1, PTK7, YES1, ARAF, MAPKAPK5, BRD2, JAK3, TBK1, CDK2, MAP3K12, EPHB4, MYLK4, CDKL5, EIF2AK2, RIOK2, DYRK3, STK25, NRBP1, MAP4K5, TRPM7, TNNI3K, MAP3K13, CAMK2B, MERTK, SNRK, PLK1, COQ8B, BRAF, TRIM24, PRKG1, BRDT, ERBB3, CSK, STK36, PRKCE, TTBK2, RAF1, FGFR2, RPS6KA4, TNK1, PIK3R4, WNK2, PXK, ERBB4, STYK1, DYRK1B, CDK12, FES, TAOK3, SCYL1, BUB1B, DAPK2, ROCK1, MAPK1, NRBP2, RET, EPHB6, MAPK12, TESK2, RIOK3, MAPKAPK3, CLK4, STK40, CDK19, MYLK2, SCYL2, ALPK1, NEK7, PDK2, CAMKV, CASK, NME2, PLK4, PSKH1, CAMK1D, PRKAA1, PRKG2, PAK4, CSNK1D, NEK8, BMX, EGFR, ULK3, PAK5, OBSCN, CLK1, SRPK1, NLK, MAP3K7, CDK5, PDGFRB, MAPK8, PAK1, STK33, PDK3, FAM20A, IRAK4, PNCK, PKN2, LTK, SBK2, BRSK2, HIPK1, FGFR1, ATM, OXSR1, ULK4, RSKR, SGK3, LYN, CERT1, MAPK15, PKN1, RNASEL, IKBKB, PHKG2, MOK, ROR1, MTOR, PRKD3, EPHA4, MAST2, NME8, MAP3K2, MET, CSNK1A1, CHEK2, ROR2, TRIB3, TXK, ACVR1B, PRKDC, RPS6KA2, PTK6, MAP2K4, CDK14, SIK1, AAK1, HUNK, PAK2, KDR, MAP3K8, PDIK1L, PDK1, MKNK2, IRAK3, TRPM6, TEK, SMG1, EIF2AK1, STK32B, HIPK2, PRKCH, PHKG1, BUB1, MAP3K19, ITK, RPS6KA5, MAP4K3, RPS6KB2, CAMK2D, MAP3K9, SIK3, MAP3K11, LCK, MAPK13, DYRK1A, MAPK4, CSNK1G3, ZAP70, PRKAA2, AKT1, STK3, EPHA5, MYLK3, MAPK3, ERN1, TIE1, ATR, MARK2, CSNK2A1, IKBKE, PRKCQ, MAP3K14, LMTK3, NIM1K, CLK2, GTF2F1, GAK, BRD3, NME3, VRK2, TRIM28, GRK4, TEX14, TGFBR1, VRK3, PDPK1, LMTK1, NTRK1, CDK8, RIPK4, MAP2K3, TRRAP, PTK2, MAP3K21, FLT4, CDK1, PBK, WNK1, RPS6KA6, DYRK4, MAST4, TRIM33, NEK9, IRAK1, FYN, TSSK3, PASK, PRKD2, DAPK1, SGK2, MLKL, CDK7, CDK18, EPHA7, MST1R, MAP4K1, DMPK, TGFBR2, PRKCD, EPHA6, BRSK1, NEK1, FGFR4, DCLK3, CDK4, RIPK3, POMK, AURKA, KSR2, FER, CLK3, CSNK1E, NEK3, MAPKAPK2, MAPK9, PRAG1, CDK9, ILK, MAPK7, MKNK1, PEAK1, PKMYT1, CDKL4, ADCK1, MASTL, TESK1, PRKCZ, CDK11B, MAP2K7, SLK, TSSK4, RYK, GRK3, STK10, AKT2, STK32C, TAOK1, GSK3A, KIT, TAF1, VRK1, CDK16, TBCK, CDK20, PLK2, NEK5, ULK2, NME4, STK32A, ERN2, CSNK2A2, DCLK1, CAMK2A, COQ8A, MAPK10, SPEG, LRRK2, EIF2AK3, EPHB1, MYO3B, CDK6, CAMK2G
Column: pcbi.1010065.s017.xlsx-All_Samples-Using_all_samples_103_primary_tumor_367_metastatic; pcbi.1010065.s017.xlsx-Quality_Controlled-P-values_after_removing_samples_with_QoRTs_scores_0_55_and_purity_0_7
Caption: most significant kinase was SLK at p = 7e-6 (Table 4, full list in **S6 Table**)  DIR results.(XLSX)  Click here for additional data file

Genes (464): TESK2, MELK, PXK, CAMK2D, PHKG1, CSK, MYO3B, FGFR1, CDK7, ADCK2, FYN, TGFBR2, RPS6KL1, ERBB3, GAK, CDK13, SCYL3, MAPK13, PBK, AKT2, MARK1, MERTK, PAK2, TNNI3K, TSSK3, TTBK2, ERN1, MAP3K21, PTK2B, TLK1, WNK2, ULK3, TRIB3, STK3, NEK4, MAPK4, TXK, CAMKK2, SCYL2, GRK3, CDK10, EIF2AK1, LCK, BUB1, IRAK4, DYRK3, BAZ1B, STK31, RPS6KB2, VRK3, STK38L, CAMK2A, AXL, CDC42BPA, PRKG1, BRAF, ERBB2, MTOR, PAN3, ROR1, NUAK1, MYLK2, LMTK1, CDK19, STK40, CDK11B, GRK4, RIPK3, DSTYK, ACVR1B, TRIB2, EPHB2, BUB1B, PRKACA, ROCK2, PRKG2, FAM20A, KIT, MAP2K6, FASTK, UHMK1, PRKAA1, CAMK2B, SGK2, LTK, BRD4, MAPK7, CDK4, NEK7, IGF1R, VRK2, RIPK1, ITK, TYRO3, PAK1, PRKD3, STK26, MAP4K2, STK36, CDK15, PRKCB, STK32B, CHEK1, ATR, MAP3K4, STRADB, GASK1A, EIF2AK4, RNASEL, FLT4, CDK5, MARK4, TTBK1, NRBP2, ROCK1, MOK, SGK3, CERT1, PNCK, PRKCD, TAOK2, PTK7, CASK, MAPKAPK5, MYLK3, MAP3K11, KDR, CDKL1, MAST1, TAOK1, TNK2, HIPK2, KALRN, RPS6KA1, MAP2K1, PIM2, PDIK1L, RPS6KA3, ERN2, CAMK2G, MAP4K4, STYK1, RPS6KB1, MAK, CILK1, LATS1, CAMK4, MAP3K9, HIPK3, ABR, STK4, FGFR3, RIPK4, ACVRL1, PAK6, CLK4, CSNK1G3, MAPK10, CLK2, PDPK1, ULK4, NME9, CDC7, PDK1, DDR1, TEK, TRIM33, STK11, CDK18, TRIB1, LMTK3, VRK1, GTF2F1, BLVRA, MAP3K19, STK32C, NEK5, BRDT, MAP2K5, MAPK1, CSNK2A2, EIF2AK3, AAK1, MAST4, RPS6KA5, SLK, MAP3K8, RYK, AKT1, STRADA, ZAP70, PRKAA2, NRK, EGFR, MARK2, MAP3K3, MAP2K4, CSNK2A1, PHKG2, NME8, AURKB, TNIK, BCR, FES, ABL1, MYLK4, LRRK2, PLK2, TRIM24, TEX14, NTRK3, EPHA6, RPS6KA6, EPHA4, CDK17, CSNK1D, BTK, CDK9, RET, CDK11A, BRD2, CDK3, MAP2K7, LRRK1, CDK16, ALK, CAMK1, AKT3, TTN, PKN1, SMG1, STK17B, STK24, NEK2, TLK2, TBCK, DAPK3, CDK6, PRAG1, RIOK3, PRKD1, TRIM28, FLT1, MATK, BMX, TP53RK, TIE1, BCKDK, NLK, ACVR2A, PSKH1, FGFR2, DYRK2, GRK6, DMPK, RPS6KA2, PTK2, AMHR2, PASK, STK32A, BMP2K, DCLK1, AURKA, SRPK1, PLK4, NEK6, RIOK2, YES1, NIM1K, CIT, GSK3B, PRKCE, CSNK1G1, HIPK1, LIMK1, DAPK1, SGK1, CDK14, SNRK, TYK2, PRKD2, CDK1, OBSCN, BRD3, NME1, TRRAP, CDKL5, MASTL, MAP3K7, CAMKV, IRAK3, EPHA10, EPHA8, RPS6KA4, PKN2, CSNK1E, NTRK2, MAPKAPK2, DCLK3, ULK2, PEAK1, HUNK, PKMYT1, CHEK2, IRAK1, STK16, TRPM7, FAM20B, INSR, PRKCQ, RPS6KC1, DYRK1A, JAK2, PDGFRB, CDKL2, NEK11, MAPK8, MAP4K5, TNK1, MARK3, EPHA3, NEK10, OXSR1, HCK, CDKL4, JAK3, MINK1, NRBP1, MAPKAPK3, ARAF, BMPR1A, MLKL, GSK3A, MAPK9, SIK3, EPHB6, CSNK1A1, COQ8A, BMPR1B, MAP2K3, STK25, MAPK14, PAK3, IKBKE, BAZ1A, NEK9, MAPK12, ILK, LIMK2, TESK1, NME3, EIF2AK2, NEK1, PRKCH, PIK3R4, COQ8B, CAMK1D, STK33, WNK3, MAP4K1, TSSK4, KSR1, LYN, EPHA5, DAPK2, TRIO, TAOK3, TGFBR1, PRKCG, DCLK2, ROR2, CAMK1G, MAST2, CDK2, WNK1, MAP3K13, TAF1, TBK1, NME7, RAF1, MAP3K12, BRSK1, MAP3K2, NME4, BRSK2, WEE1, CAMKK1, MKNK1, PRKACB, MAP3K20, EPHB1, SRC, PDGFRA, PDK2, NME6, PAK4, WHR1, MAP4K3, NME2, SPEG, NTRK1, KSR2, WNK4, FGR, ADCK1, CDK8, SRPK3, FER, AURKC, STK10, PLK1, ABL2, IKBKB, PRKCZ, SRPK2, MAPK15, PDK3, MAP3K6, CLK3, DYRK4, TRIM66, CSNK1G2, CDKL3, ACVR1, ATM, ACVR1C, SBK3, SCYL1, MAP2K2, DYRK1B, NEK3, CDC42BPB, TTK, NEK8, NPR2, MKNK2, POMK, PTK6, GRK2, CDK20, MYLK, MAP3K14, GASK1B, MST1R, BMPR2, MET, ROS1, MUSK, DDR2, PRKDC, CDK12, RSKR, TRPM6, EPHB4, CLK1, MAPK3, CSF1R, ERBB4, BLK, WEE2, EPHA7, ALPK1, FGFR4, SYK
Column: pcbi.1010065.s017.xlsx-QC_Braf_Mutants-17_Primary_Tumor_and_52_Metastatic_Samples
Caption: most significant kinase was SLK at p = 7e-6 (Table 4, full list in **S6 Table**)  DIR results.(XLSX)  Click here for additional data file

Genes (450): NRBP2, PLK2, PAK1, MAPK8, TRPM6, RIPK1, NTRK1, AXL, VRK3, ERBB3, MAST4, STK32C, ADCK2, PRKAA2, CSNK1G1, BRD3, IGF1R, PRKCD, MAP3K9, CHEK2, DAPK1, EIF2AK4, PHKG1, ACVRL1, IKBKB, MAK, ABR, MLKL, JAK2, KIT, WEE2, MAPK7, MATK, ZAP70, ROCK2, FGFR2, NME3, CDK15, SMG1, PTK6, CAMK1G, YES1, MARK4, RIOK3, WNK3, PHKG2, MST1R, PAK6, CDK13, BMX, SIK3, VRK1, STK3, SIK1, PIM2, FGFR1, TNK1, CAMK2B, DSTYK, CASK, PRKCB, NEK9, MAPK3, MAPK12, ULK2, AKT3, EPHB2, CLK3, KDR, IRAK3, CDK18, CAMK2A, PKMYT1, FYN, RPS6KL1, TSSK4, STK17B, MELK, PDPK1, MAPKAPK3, LCK, STK24, BMPR1A, GRK2, NEK6, WNK4, SRPK1, MYLK2, TTBK2, NIM1K, TESK2, EPHA3, TRIM66, CDKL3, MAP4K4, CDK17, ROCK1, PRAG1, ACVR1B, PAN3, ACVR1C, RPS6KC1, MAP3K3, TRIM33, FASTK, CDK11A, DDR2, MAP2K3, STK16, SCYL1, NLK, ATM, SLK, EPHB6, RPS6KA2, ACVR1, PRKCZ, PDIK1L, NPR2, GTF2F1, CDK20, RSKR, EPHB1, SRPK3, CDK5, CHEK1, BAZ1A, MAPK4, MAP2K5, NEK1, ACVR2A, PRKD1, FGR, TTK, STRADB, KSR1, LMTK3, CDK16, EPHA10, KALRN, CSK, GAK, BMP2K, STK4, CDK11B, NTRK2, FLT1, SGK3, SGK1, NTRK3, IRAK4, BRD2, SNRK, WNK1, TXK, MAP3K12, MAP2K6, MAP3K8, SGK2, RPS6KB2, PASK, VRK2, CSNK1E, MAP3K4, TBCK, CDK1, PDK2, PRKCE, STK38L, NEK2, EIF2AK1, RAF1, CAMKK1, STYK1, PRKD3, EPHA8, GASK1A, EPHB4, TRIB3, CSF1R, CSNK1G3, PXK, CDK10, RPS6KA3, PTK2B, CSNK2A2, MASTL, GRK6, NEK3, MAP4K3, PRKCQ, MERTK, CDK8, BMPR1B, DDR1, MAPK10, CAMK4, MARK2, ILK, DCLK1, EPHA4, DYRK1B, ABL1, RNASEL, STK25, IRAK1, MOK, NME2, DCLK2, RPS6KA1, DYRK3, MAP3K20, DMPK, GASK1B, PIK3R4, STRADA, TIE1, DYRK1A, STK32A, MKNK2, GSK3B, SYK, HIPK1, MAP4K2, EGFR, ULK3, PLK4, MAPK14, RPS6KB1, TAOK3, CDK19, COQ8A, RYK, DYRK2, DCLK3, SRC, BRDT, NME1, INSR, HIPK2, CDK6, MAP4K1, HUNK, TRIO, MAP3K14, CDC42BPA, TAOK1, FAM20B, OXSR1, TYK2, LMTK1, STK26, CDC42BPB, ADCK1, MKNK1, EPHA7, CILK1, OBSCN, DAPK3, ATR, MAP3K11, RIOK2, TTN, WHR1, TYRO3, BCR, WNK2, CDK14, PDGFRA, CIT, SPEG, FLT4, BUB1B, LTK, NEK10, SCYL2, MAPK1, AKT1, ALPK1, SRPK2, RPS6KA5, JAK3, STK11, BCKDK, KSR2, TEX14, FER, DYRK4, TEK, LIMK1, CDK2, GSK3A, PRKG2, BTK, PRKACA, HIPK3, IKBKE, MAP4K5, MYLK4, MAP2K4, ERN1, LRRK2, CDK7, EPHA5, TLK1, TNK2, MAPKAPK5, FAM20A, TRIB2, ROR1, PLK1, PAK2, FGFR4, PKN2, BAZ1B, NME4, CLK4, CSNK1A1, MAPK15, CDC7, MARK1, MAP3K2, MYLK3, TRRAP, MAP2K1, BLK, PDGFRB, NUAK1, TAF1, CLK1, CAMK1D, ERBB2, PEAK1, HCK, PRKD2, ULK4, AURKC, MAP3K13, LATS1, PRKG1, ROR2, MAP3K7, STK40, ABL2, TTBK1, PRKACB, NEK7, RET, BRSK1, LIMK2, CDKL5, MAP2K7, PBK, SCYL3, MYO3B, MAP2K2, DAPK2, NEK11, BMPR2, MAPK13, AAK1, CDKL2, PDK1, TLK2, ARAF, CSNK1D, STK32B, EIF2AK3, MYLK, BRSK2, TNIK, FGFR3, CDKL1, NEK4, NEK5, NRBP1, TRPM7, CERT1, CSNK1G2, ERN2, MAST1, PRKCH, LYN, PKN1, MTOR, TP53RK, CAMK2G, PRKDC, NEK8, TRIM24, UHMK1, PSKH1, PTK7, BLVRA, PAK4, GRK3, WEE1, PAK3, STK10, MET, CAMK2D, RPS6KA4, MAPKAPK2, MAP3K6, MAST2, COQ8B, BRD4, AURKB, CLK2, TAOK2, NME6, EIF2AK2, PNCK, PDK3, CDK9, CAMK1, MARK3, RIPK3, TSSK3, RPS6KA6, NME7, AURKA, FES, AKT2, CDK4, ALK, POMK, BUB1, NME9, TRIB1, PTK2, GRK4, MINK1, CAMKK2, TGFBR2, TNNI3K, TBK1, TRIM28, LRRK1, TGFBR1, PRKAA1, CDK3, MAPK9, TESK1, BRAF, CDK12, CSNK2A1, STK36, MAP3K21, RIPK4
Column: pcbi.1010065.s017.xlsx-QC_Ras_Mutants-6_Primary_Tumor_and_50_Metastatic_Samples
Caption: most significant kinase was SLK at p = 7e-6 (Table 4, full list in **S6 Table**)  DIR results.(XLSX)  Click here for additional data file

Genes (453): NEK10, NEK6, MAPK9, GRK6, EIF2AK1, PRKAA1, MAP2K1, MAPK4, COQ8B, PRKCE, WNK3, VRK1, LTK, EGFR, WNK4, RIPK3, GAK, BUB1B, LRRK2, NME4, PRKCH, PLK4, TRIB2, MATK, TRIM33, RNASEL, MARK4, NME9, CDK9, LIMK1, MAP4K2, PIM2, RPS6KA3, DAPK2, MAPK14, TTBK1, MAPKAPK5, CDK10, STK26, PRKDC, SRPK1, SRC, SCYL3, DSTYK, CLK2, MYLK4, CDK6, MASTL, EPHB1, OBSCN, PTK7, INSR, TESK2, BUB1, CDK8, HIPK3, STK40, NPR2, MERTK, NTRK2, MAP3K12, RPS6KL1, CIT, STRADB, EIF2AK4, PRKCQ, NEK4, CDK11A, DCLK1, CSF1R, TXK, BCKDK, LMTK3, ERBB3, NRBP1, WEE1, KSR1, GRK3, FYN, PDK1, ABL2, CAMKK2, HIPK1, STK3, KALRN, TYRO3, PKN1, TP53RK, STK24, CASK, RIPK1, MAP2K6, LMTK1, ERBB4, STK16, NME1, TLK2, NTRK1, MOK, EPHB4, PHKG2, CSNK2A1, IRAK3, STK32A, NTRK3, IRAK1, NEK11, ATM, ERN1, EPHA10, MAP3K13, BMX, CAMK2D, FGFR2, PASK, CDK15, AURKC, MAST4, CDC7, MAK, IRAK4, CDK3, PRAG1, TESK1, BRD4, ACVR1, MAP3K6, PRKACB, LRRK1, NEK2, RAF1, PKN2, MAP3K9, EPHA3, PSKH1, TRIB1, RET, MAPK7, RPS6KA4, PAK3, MELK, PRKCZ, MYLK, MAP4K3, BRDT, PRKAA2, NEK3, ACVRL1, RPS6KA2, MAP2K2, BRD2, LIMK2, DAPK1, CAMK4, BMPR1A, TRIO, BLK, FGR, TSSK3, MAST2, PAN3, STK32C, PRKD3, PRKG2, TNIK, PEAK1, SMG1, NEK5, AKT2, RPS6KA5, KSR2, ROCK1, ULK2, CAMK2B, ALK, MAPK12, MAP2K5, TNNI3K, TRIM24, FGFR1, MAP3K20, AKT1, GSK3B, TTK, PHKG1, RIPK4, NEK9, CERT1, BMP2K, FES, EPHB6, AKT3, CAMK2A, CDK19, CSNK1G2, EIF2AK3, ADCK1, EPHB2, TRIM28, CAMKV, DDR2, NME7, MINK1, ACVR1B, PDGFRA, MYLK2, MET, SNRK, PRKCD, HUNK, TRIM66, BLVRA, HIPK2, ACVR2A, CHEK2, CSNK1A1, TRIB3, ARAF, MAST1, GASK1A, MYLK3, PDPK1, MAP3K11, DYRK1A, SRPK2, EPHA8, MYO3B, MAPK8, MARK2, TIE1, ZAP70, NME2, FASTK, CSNK1G3, IGF1R, RIOK3, PRKCB, FAM20A, TRPM6, PDGFRB, MAP4K4, KIT, NIM1K, TNK1, MAP3K4, MAPK3, MLKL, MAPKAPK2, POMK, FER, STK32B, AURKB, TBK1, DYRK3, MAPK10, MYO3A, STRADA, BCR, MAP2K3, MAP3K8, MAPKAPK3, CDK18, CDKL2, MAPK15, ERBB2, MARK1, CAMK1G, BAZ1B, CSNK1E, LCK, CSNK1D, BMPR1B, GRK2, PNCK, RPS6KB2, TLK1, GSK3A, PXK, EPHA4, STK11, ROR1, AXL, ULK3, NME6, STYK1, CDC42BPB, ILK, MAP4K5, TGFBR2, MAP3K3, MAP3K2, PTK2B, RPS6KA6, GRK4, MKNK1, JAK2, SGK1, MAP3K19, ABL1, MAP3K14, TGFBR1, PDIK1L, CAMKK1, COQ8A, ROR2, BRSK2, CAMK1, SGK2, DMPK, TSSK4, PTK2, TEK, TEX14, CDKL3, MAPK1, LYN, RPS6KB1, PAK4, STK4, PRKD1, OXSR1, SCYL1, STK10, BMPR2, TAOK3, CAMK1D, STK33, CDK12, CDK2, PAK2, IKBKE, ALPK1, FLT4, RYK, TAOK2, MAP3K7, PIK3R4, MST1R, EIF2AK2, STK38L, CDK20, PDK2, MARK3, WNK1, PLK1, MAP2K7, NUAK1, FGFR4, CDK14, CAMK2G, TTBK2, GTF2F1, CSNK2A2, TRPM7, CDK16, MAP4K1, JAK3, DYRK2, CDK4, PRKACA, HCK, DYRK4, ATR, PAK1, MTOR, ROCK2, CLK3, CHEK1, DYRK1B, MAP2K4, TYK2, ADCK2, NEK1, BRD3, EPHA5, WEE2, CDK17, CDK13, VRK2, KDR, YES1, CLK4, BAZ1A, SCYL2, CILK1, GASK1B, STK36, MAP3K21, DCLK3, AAK1, WNK2, CDK7, TTN, TAF1, SRPK3, SLK, SPEG, CSK, STK17B, PTK6, TAOK1, SIK3, NLK, TRRAP, NEK7, ACVR1C, FGFR3, IKBKB, CDK5, FLT1, CDK1, TNK2, NRBP2, RPS6KA1, LATS1, CLK1, RPS6KC1, WHR1, STK25, UHMK1, PBK, SGK3, FAM20B, AURKA, NEK8, BRSK1, RSKR, TBCK, CDKL5, RIOK2, VRK3, PKMYT1, PDK3, PLK2, CDK11B, BTK, ERN2, DDR1, PAK6, BRAF, SYK, MAPK13, CSNK1G1, CDC42BPA, NME3, MKNK2, ABR, PRKG1, DCLK2, DAPK3, PRKD2, CDKL1, ULK4
Column: pcbi.1010065.s017.xlsx-QC_Triple_WT-6_PT_and_16_Met_samples
Caption: most significant kinase was SLK at p = 7e-6 (Table 4, full list in **S6 Table**)  DIR results.(XLSX)  Click here for additional data file

Paper: PMC9132324 (part 1 of 2)
